Paper: PMC13794564 (part 2 of 3)
Source: Rummagene, which extracts columns of genes from supplementary tables. Genes are given as human symbols even where the study used another organism, and not in the table's order.

Column: 12885_2026_16824_MOESM1_ESM.xlsx-Table_S2_Ishikawa-ctr-vs-Ishik-Unnamed_18
Genes (2266): USP17L30, PLCD1, GPR155, SOST, CKAP2, PIAS3, HRG, KCNRG, EMC3, PCOLCE2, ZNF599, TMEM98, BLVRA, SELENOK, NT5C, SAMD9L, LMOD1, SORL1, MIMS2, ACE2, PRR36, ILDR1, TBC1D16, FBXW9, SLCO2A1, PDE5A, NXPE3, RND3, PABPC4L, TRIL, PFDN4, H2BC21, VASH1, CES3, TNFRSF19, PLA2G4F, ITIH5, FBXL7, ITGA5, ROR2, FREM2, COXFA4L2, BCAS1, TMEM119, MAFG, BTN3A1, CUL9, B3GALT4, TSC22D3, CTSF, PCYT1B, INPP5J, CARD6, SLC38A10, IL22RA1, KHDC4, NIBAN1, HS6ST2, UNC13D, LINGO3, PAQR7, ZNF622, ARL14EPL, SUSD3, HYLS1, FBXO2, THBS3, MAPT, ASPNAT, NIPSNAP1, KLF15, IER3, PIK3IP1, DUSP1, NR4A3, CD302, SPINK5, ZNF484, MT1X, EFNB3, TFEC, GDF1, S1PR2, KREMEN2, SEPSECS, ALDH1A3, NRROS, NAGLU, HS6ST1, TUBB2A, HOXA4, NDRG2, GARIN1A, ZNF705G, PAQR9, MARCHF2, PRIMA1, EXOC8, ADGRB1, FGF2, HHIPL1, S100A10, RNF157, ZNF84, TTC28, ENTREP3, SESN2, MMACHC, SH3GL3, PPP2R3B, IL17RB, PCED1A, LEFTY1, PSMC1, NUP210, PRPH2, FBN2, STEAP2, TSSK3, FGF1, FZD4, IGSF3, ANKRD33, PDLIM3, LRP4, SPMIP1, MAOA, ATP8B1, NFE2, KANK3, FLRT3, ZBTB18, CWC25, TNFAIP3, MAFF, EDNRA, NT5M, RBP4, SORCS2, RB1CC1, RELB, PADI2, KCNQ4, GPR160, GPRASP2, GBP3, POU2F2, DDAH2, RAPGEF5, ABHD6, NAALADL2, H2BC11, HOMER3, EEPD1, RNASE9, CCNO, GABRG1, DSC2, TRMT9B, CARD11, C11orf96, XIRP1, CFAP91, RINL, BLVRB, ARMCX5-GPRASP2, CGREF1, HILPDA, NLRP10, ACP3, ADAMTS1, CNTN1, CDKN2C, TMEM35A, CDKN1B, MAOB, DDIT4L, ZFPM1, SLC40A1, MXD1, G0S2, TMEM231, PCDHGB1, LRRC56, FBXO30, ARHGEF25, AKR1B10, LRRC24, STON1, HMX2, SOBP, CRACR2A, GADD45A, VSTM5, COL27A1, PNPLA8, MMP10, GAS6, SEC14L5, RUMY3, SEMA3D, DDR1, RFPL4A, CAND2, DDTL, BLOC1S2, RIMS3, FHOD3, NCF2, JAKMIP3, EFHC2, WDR31, CLBA1, TNF, SPAG4, USP17L28, EVC, FAIM2, DUSP4, HOXD9, KLF9, GADD45B, DECR2, FMNL1, CDK20, ZNF880, ZNF524, OLFML2A, CHRM3, TUT1, ENPP5, RTN4RL1, SLC16A14, BBS4, PXYLP1, GAMT, USP17L3, NRCAM, RAB40B, TXNIP, ADAM32, PLA2R1, NPPB, TENT5B, FGFR4, DPH3, RASSF4, DENND4B, DIPK1B, CRYAA, RILP, TRPV4, VGLL1, TREML4, PIF1, ZNF143, USP17L22, PRXL2B, SUGCT, NRIP3, FAM86B2, AMBP, TENM4, GALK1, AREG, CACNB3, SMIM3, ZNF25, KDM2B, CD4, KRCC1, PIK3R3, ABCA13, DNAH7, DTX4, PDE8B, MFSD6, LRRC2, TTLL1, PWWP2B, NKX3-1, VCX3A, TFF3, GLIPR2, GPR63, MPI, ARL14, KCTD14, TSPYL4, IGDCC4, HCFC1R1, ARSJ, ANKRD46, NPIPA2, PRSS1, SKIL, FTL, PHEX, DUSP8, CT45A2, KRT17, ZBTB43, NFIA, TPBGL, PPP1R37, ZNF891, XYLT2, RGS10, PCSK9, MMP15, GALNT5, VANGL1, ANKLE1, SLC2A4RG, LY6E, ZEB1, DISP1, PLBD1, ZNF710, GNB4, SALL2, EFCAB3, DOCK6, RTN2, RNASE4, PZP, ARL6IP5, MOSPD3, CCDC69, CLU, PRPS2, GCHFR, ZNF114, BMP1, HOXA13, BAALC, NRTN, SMIM10L2A, EGR3, MAGOH, ADPRH, BRF2, IFI6, NOD2, CELSR1, IGF1R, EID3, CDC20, CCDC136, MAFB, PTGS1, ELOVL2, RAB42, MRC2, B4GALNT3, GTSE1, TNFRSF10C, RET, NECAB2, PCSK4, ABHD5, ENTPD3, CHD9NB, CHGB, SPEF2, ASTN2, SLC39A4, ACSL5, IL7R, FLT1, CDH24, MYCN, ASMTL, NFIX, DNAJB6, CLDN11, IFT140, CENPF, SMPDL3B, SEMA4C, PKIA, ZBTB20, COL6A2, PAQR8, NDST2, RUSF1, EBF4, TIMP3, ZNF783, SLC35B2, RFPL1, PAPLN, DACH2, CITED2, TAF1L, DENND2B, CLK1, MCIDAS, SOX4, NFAM1, FSD1, PIK3CD, HSPB8, NCKAP5, CCNI2, OR56A3, ATOSA, COTL1, MSX1, ABCC6, SOX17, GRAMD4, MED31, UFD1, PPOX, HOXB13, DCP1B, DUSP2, ECSCR, CCNB1, ATP6V0A4, PCDHB10, ARHGEF4, MOV10, PCDHGB2, BICC1, KCNJ5, TLR5, BMP3, LEMD1, FBXW10B, FKBP7, ARPC4-TTLL3, DOC2B, B4GALNT1, DEF6, TMEM121, GCM1, ZNF610, CIB2, PAK3, ASIC1, L1CAM, SDC3, FZD3, NCMAP, SYN3, RHOV, GPRIN2, TBX2, MPND, DENND1C, TUBA4A, SLC7A11, ZRANB2, CYP4F11, WT1, ZNF703, PPIL6, PCDHGB7, LIPE, ACSM3, TRIM59, CALHM2, BCORL1, TMPRSS2, CCDC190, ARHGDIG, DDIT3, SLC14A1, PTMS, PAX6, RTN4R, BARX1, PNPLA3, GPRC5B, LRCH2, DEPDC1B, GRTP1, ZNF214, CLIP2, SACK1D, SRL, RECK, PPP2R3C, CDX2, B4GALNT4, KIF20A, LAMA5, GPX1, IQCJ-SCHIP1, APBA1, TTC1, FAM3D, AFP, RNF128, TESC, FTCD, SLC2A4, TNFRSF18, PLA2G4A, COL15A1, STARD8, SAPCD2, SEMA6B, MAFA, TEKT2, CYLD, BRD3, EOMES, PODXL, GNAZ, OLAH, PRELID2, ZNF799, SULF2, PRR15L, MFAP2, EFHD2, ACKR2, GPR162, H2BC12, ZNF462, AKAP5, CLCNKB, PMAIP1, ADCY1, BEND6, FAM171A2, UGT3A2, TMC8, ZNF501, LEF1, LRRC32, USP17L29, IQCH, SLC38A3, HID1, PHF24, HAS3, RCN1, CILP, NLRC3, ACTA2, NAT14, TIPE1, FOXF2, NOTCH3, SMOC2, HPS6, FMR1NB, SREBF1, TMEM42, NID2, FAM219A, GDPD1, ITM2A, FAM20C, JARID2, GRB7, SHISA3, CYP2J2, RASA4, TRIB2, SPIRE2, BCAS2, BLZF1, JCAD, SELENON, ANGPTL2, PACSIN3, IRF7, MFSD2A, TTYH2, INS-IGF2, FCGRT, TLCD5, PRKAR2B, CFAP53, TOP1MT, THBS1, RRAD, HCFC2, HEMK1, ASAP3, ARHGEF39, NMNAT2, RUMY2, CAMK1D, MVB12B, FZD2, IL23A, LOXL2, FBXO6, DLGAP1, GRID2IP, GMPR, TNS2, THRA, CDC25B, LNP1, FRMPD3, HRK, LPCAT4, IGF2, ANTXR2, FBLN2, BACH1, NUDT8, GRIP1, LGR5, CHST14, TEF, LRRK1, ZNF135, HMGCL, TUB, SELENOH, FERMT1, NPW, CAMSAP2, ST8SIA1, ERMARD, PSMC6, IFT38, PRTN3, RAB27B, CD38, PIGA, RASL11A, LRFN1, ACTR3B, HES1, ZDHHC19, CHST6, ZNF488, GADD45G, FBXO43, IGFBP3, DUSP13A, LRRC45, TOP2A, LAMTOR3, PSMB7, ABTB3, KIF18B, TPSAB1, TAGLN, TTC12, PCDHGB4, KANK1, HOXA10, ADAMTS7, DAP3, PPP1R15A, ACSF2, PI3, NFATC4, TRERF1, TPO, C1orf115, VWA2, TRIM16, RTL5, LIMD2, MYMX, ZNF32, ZFP36, SH3PXD2B, PSMD1, KRT75, CDC42EP5, MATN2, C4orf54, ARHGDIB, HSPA1A, SLC47A1, ANGPTL1, ZNF430, ARSK, DHODH, RNF125, HSH2D, ZNF408, CSRNP1, NUDT22, OLFM2, GPR153, CXCL8, RNF122, FHIT, PEX10, ADAMTS14, TLE2, CNN3, SIPA1, AEBP1, IYD, SYNJ1, MKX, TYMS, MME, YPEL5, PTGS2, SCN5A, GJA1, TNFAIP8, ATP1A2, ACY1, NIPSNAP2, DISC1, SLC25A42, DIAPH3, LAMB3, SPATA7, CREBRF, STC1, ADGRA2, AOX1, PPP1R13B, CPXM1, UPK1B, LRP1B, PKD2L1, LMNB1, TNFSF18, KBTBD7, ZNF792, ST6GALNAC3, PLXNA4, BAG3, ACTC1, ZMYM3, ZGRF1, MID1, OLFM4, ADAP2, CNTRL, ARID3A, NR4A1, TLR10, TMEM74, TMEM35B, ZDHHC15, HEBP1, NPTX1, PTPRS, SYNDIG1, EGFL6, TROAP, CXorf51A, GPR27, LTN1, BICDL2, B4GALT2, TMEM25, PITX2, LRIG1, ATP8B2, F13B, SCRN2, USP13, GGACT, MAGED1, CDCA5, HOXA11, PFKFB4, ACTA1, PLEKHO2, MBD1, DMBT1, MAST3, PINLYP, GPSM2, IDH2, ZNF853, SGIP1, TMEM92, NUDT11, TRAPPC6A, NKD1, ZNF423, SMIM38, FAT3, DBNDD1, SLC35E4, PCYOX1L, ZNF775, SLC5A11, GRIK2, CCK, CAMKV, CGNL1, ZNF165, RFLNB, NR1D1, PI4K2A, MYB, HAUS8, SLC1A7, IFI44L, NEK6, PLPPR4, CDYL2, NLGN1, HSD11B2, NPLOC4, RALGDS, LDHD, OCEL1, MBNL3, EEF2KMT, SOX18, RUNX3, GALR2, REEP2, ITGAM, BORA, SOSTDC1, NEFM, TNFRSF8, ZNF30, HSPA1L, SACK1E, DUSP23, UBXN10, STARD9, PAOX, ANG, GMEB1, C5, MLLT11, ANKRD62, USP17L26, PSMD2, ZNF23, PRLR, WASF3, LTBP4, RASGEF1C, GPX3, CERKL, CCDC106, RNF26, ARG2, HS6ST3, SOX9, EAF1, SOWAHB, DOK6, TNFSF9, UGT3A1, FAM86B1, NOL4L, E2F1, PSMD6, GFRA3, FABP3, ZNF892, SHANK3, FHL2, BHLHA15, LRRC23, NGEF, ZNF704, ST3GAL5, TRPV3, NEXN, GDF9, PREX2, RNF135, GCNT3, SPTY2D1, OSER1, MMP12, ENAM, COL23A1, PCDH18, ZBTB49, LENG9, AP5Z1, SLC30A1, IL11, PWWP3B, CHGA, MYCL, PPFIA3, EEF1AKMT2, FGD6, ARC, PKDCC, PRKX, KRT16, BTN3A2, ZNF669, HAGHL, SYT11, KLHL22, MORN3, FAM227B, PTPN3, IL13RA2, PIK3C2B, CRIPT, PRR11, ZNF385B, SERPINE1, ATP1B2, RWDD2A, MANBA, IRF2BPL, NR2F1, PRDM7, FGFR1, BORCS8-MEF2B, TES, MED6, EGF, RAET1L, BEND5, RASL11B, WNT7B, EXTL2, APLF, PKN3, CUEDC1, TFEB, CDKN1C, FGF21, PIK3R2, MMP25, EGFL7, ALDH8A1, PI15, IFRD1, AFF2, KYAT1, ZBTB12, CALD1, PIK3R5, USP2, SERPINB8, AURKB, TPCN1, KCNAB2, BACH2, ABHD14B, USP17L2, ALDH3A1, OXLD1, FER1L6, ZIC2, ANO1, COL12A1, VMAC, KIAA1549, NLRP1, CDKN3, TAX1BP1, TMEM177, KAT14, APH1B, GPR173, BSCL2, DPP7, IRAG2, CYP19A1, LY9, OSTN, S100A9, HYKK, PGF, RAI2, LRRC15, ATP6V1G2, RGS4, SLC25A43, TUBB3, NMU, WNT8B, SLC17A8, CLDND1, CA11, INSIG1, MAP1B, IL17RC, GGT6, ASTL, RNF182, F7, ME1, KLHL17, ART5, NIPSNAP3B, AKR1C1, TMEM276, C3orf70, USP17L27, CXCR4, SMIM39, MRAP2, ST6GALNAC4, ISG15, FGD1, ZNF461, FNDC10, GALNT9, TAF11L11, OTOG, GSDMD, TIMP4, USP17L7, DACH1, ARL6IP1, KRTAP5-2, MPST, RIN3, IGSF23, STARD13, TAF13, ZNF483, ARHGAP25, OSGIN1, PODXL2, VGF, CITED4, HSD17B8, ZNF394, MCF2L, MXI1, ZC3H12A, FLYWCH1, RGS7BP, TMEM179, ZNF709, RND2, SPATA12, CNR1, NAT2, USP17L1, ZFP69, CD24, MXD3, TTPA, FDXACB1, ZNF217, DCUN1D3, NID1, TMEM160, MTMR14, NINL, GABBR1, PRR20G, CYP27A1, GOLM1, GNB3, TSPAN5, SLC43A1, GCNT2, CKB, RIOK3, SLITRK5, NPC1, DLX2, AFAP1L1, CHRDL1, SP140L, SRPX, GARIN1B, PPP1R3G, NYNRIN, HYDIN, ESRRB, OSR2, ADAM33, IER5L, ASB13, ESPN, PSRC1, FOSL1, DEDD2, TIGD5, IL2RG, LRRC20, BPIFB4, ORAI3, MELTF, GPM6A, LAMB1, TAL1, TGIF2, KBTBD11, OVOL1, PCDHA12, MAPK10, TMC6, TSPAN7, KCNQ3, PLCL1, DENND6B, TTLL7, PCYT1A, ZFHX2, TRPM6, LY96, PLD6, HAP1, THEM6, FLOT2, ATP6V1D, NCAPD2, E2F8, RILPL1, TMCO6, PSMD14, MUC5B, NEURL1B, SOX8, GSTT2B, ITM2C, LRRC75B, CMTM7, RGPD2, SLC16A9, H6PD, EDN1, SLC16A12, ZC4H2, OPRK1, SLC26A9, DKK3, PTH2R, ELOVL5, ATAD3C, MMP1, SOX13, ZNF362, PDK4, RTCA, GPM6B, CYB5R1, YDJC, DIXDC1, F2R, ZNF331, IGSF10, TPSG1, USP17L24, UBR3, MMP13, LZTS2, TRAF5, SCUBE1, CTXN1, UTP11, CYP2U1, DNAJA4, EFEMP2, FOXA3, CFAP263, KRTAP2-3, SAMD4A, PCDHB15, TEX19, CA12, MYC, TRIM71, NPAS2, OAF, SOWAHD, SLC45A4, RNF208, MTSS1, MT1G, TMEM51, RIPPLY3, ATXN1, TNFSF10, MBLAC2, FN3K, SLC1A1, SBK1, IRAG1, TMEM187, GPX2, CPA4, FHIP2B, PTGER3, IL4R, NEFH, ORAI2, SLC47A2, CDH16, FRMD1, SEMA3F, ADAM11, COL8A2, CHST3, FOSL2, TNFSF12, DLL3, ABCA3, ADRA2B, LRRC8C, GAS2L1, IL17RD, WNT3A, ARHGAP28, CISH, SFXN5, CERCAM, ZNF789, TEX13C, TBR1, SKA1, SIX1, ANKRD34B, NPPC, AKR1C2, TMEM236, GNG7, TRIM69, DDA1, FOXJ2, GARNL3, GJB2, CDON, TMEM129, SEC16B, DENND10, VASH2, FAM3B, LY75, PCDHGB3, GPR75, FAHD2B, PLAA, TLL1, ABLIM2, BMP8A, POLR3GL, GREM1, N4BP2L1, ELL2, ISM2, MPPED1, POLI, DAAM2, YJEFN3, POMP, PALM, SLC2A13, COL26A1, LRP1, ST6GALNAC2, BLNK, IGFN1, SERPINF1, SPRED3, VCAN, OSBPL5, SLCO2B1, TSPO, RASGEF1A, PGAP4, ARL15, KIAA0319, ADCK1, B3GNT9, GARIN4, BACE1, DLC1, DLGAP2, RASL12, CDK1, CCL20, HUNK, TSHZ1, ITGA2B, WIPF3, SPATA31G1, ABCC2, SLC67A1, TCAF2, SENP5, SNAP25, LMNTD1, ADGRL3, CCDC62, LTBP3, CRYBG1, MSI1, STEAP3, LINGO1, CSPG5, GLT8D2, CNTN5, SLC6A20, FAXDC2, KANK2, ZNF287, MARCKSL1, FNDC5, ADD2, FAM89A, NPR1, FRMD4B, DSC3, ZNF607, EMP2, APOBEC3C, PLD2, CLSTN3, GOLGA8R, PIDD1, GPC2, PTPRB, RYR2, AP3B2, DLL1, ZFAND5, RAB3D, DNAI4, TCF7L1, ALDOC, SNAP91, PROM2, CELF2, HLF, C1orf52, SLU7, SLC29A4, S1PR5, SMKR1, CLCF1, GLA, CYS1, ZNF726, HMGB2, SLC27A5, INPP5D, PXMP4, KLHDC9, COX18, SERPINB9, TCF7, MKRN3, BRD3OS, TNNT1, SOWAHA, MOB3B, SOCS2, ZDHHC24, FERRY3, CXXC4, MYBPC1, FBN3, MAML3, ZNF385A, RGPD1, CCDC3, NPTXR, CDH6, MARVELD1, ENTPD2, FBXO17, NDRG1, SPANXN1, CFAP300, PRSS8, GCLM, SLC10A4, HSPH1, SNED1, TLR6, TXNRD1, TPSB2, SALL1, CAPN5, CHPF, MAP6D1, ARHGEF19, VWA1, COL4A4, NALF2, DDIT4, TUBB8B, MAP1A, SLC16A2, AMDHD2, SEMA4F, KLRG2, ZNF730, TMED8, FNDC4, CALCB, SPX, VCX3B, KNSTRN, ZFAND2A, SEMA4B, DDC, TMEFF1, ST3GAL6, CXCR2, SNIP1, RAB3IL1, CALCRL, GPRIN3, ARHGEF16, ZNF253, CFAP47, DZIP1, PALD1, SNCG, PAK6, PRSS2, EPHB6, NPAS3, APCDD1, RPS6KC1, TRIM43, LYNX1, ZNF804A, PCDHB16, UBR1, PAPPA2, BIK, HR, ADRA2C, BTBD8, CFAP65, KCNN3, PCDHB13, HOXA7, SLC6A13, RBBP8NL, SOX12, PCDHB5, SLC30A10, KCNJ3, ECHDC3, A2ML1, GPAT3, NOXA1, MYRF, COQ10A, ERVMER34-1, IL27RA, RARB, LRRC8A, LRRC3, RIN1, NAP1L2, MAP2, FSD2, AK7, SLCO4C1, TST, LRP3, TJP3, MPV17L, CERS1, CPAMD8, NXPH4, SEPTIN5, CBX7, IPPK, ERICH1, IL15, ACTR1B, CREB5, XKR8, TNFSF11, SPA17, CXXC5, CCDC74A, C1orf116, RASGRP1, KCNK3, PLA2G3, BOK, CROCC, UCHL1, NHS, TSPYL2, RAPGEF4, SERPINE2, WNT2, TNFRSF12A, PPARGC1B, FBLN7, C1orf210, TRMO, TMPRSS11B, SLC46A1, BMF, ZNF608, FLVCR2, KIT, SH3PXD2A, FAM110B, SSC4D, NFKB2, NPNT, VSIG10, ARHGAP42, NEXMIF, SCN3B, ANK2, SLC18A2, SDHAF4, CARD10, FASN, TRAPPC2B, DLGAP5, KCNMB4, PSME4, TMEM278, UNC5D, STK17A, COX6B2, LRFN3, STX12, GBP1, FCHO1, CSPG4, COL24A1, NTHL1, RAP1GAP, ACOT11, MLLT3, CTHRC1, TESMIN, FUOM, SMARCD2, QSOX1, SPMIP5, ZFAND3, RCN3, PCDHGA4, TRIM6, HCLS1, SRRM4, RALB, PIANP, ACTBL2, DAZL, PRPF40B, MATK, TUFT1, ANXA3, RNF19A, ZNF395, TMEM121B, PIMREG, SYT17, ABHD1, RDH12, PDK2, CRYAB, MLLT6, BAIAP3, RELN, AS3MT, GATM, ITPKC, STX11, ANKRD1, SEMA3G, MLC1, TUT7, H1-0, PTGR2, PLEKHG6, TXNL4B, PADI3, DNAJC25-GNG10, TIPE3, MMP24, PACSIN1, MBOAT4, LIN54, ATP2A3, OTX1, ARHGAP31, MPPED2, IL32, SIAE, SERGEF, GBE1, BPIFB2, PLCXD2, GNA14, ANKRD45, PLRG1, VPS33B, ST8SIA4, PIGZ, EPHA6, SMO, PRSS12, TTLL3, ARRDC4, SPRY1, VPS4B, PAPSS2, CCDC8, GRAMD2A, NEIL2, NPTX2, HSPA6, CHSY3, DALRD3, GYG2, VWDE, COQ8A, GPR156, LMNA, ALS2CL, PITPNC1, TRIB3, RHBDL2, HTRA1, PLA2G4C, HCN2, H2BC15, PLPPR3, SDK1, APBB1, SH3TC2, HAND2, FOXQ1, ZNF285, ZNF296, NMI, BCAN, IFITM1, PPM1M, RPL36A-HNRNPH2, CCR4, KCNJ8, GPR50, PRR29, ADGRD1, GASK1A, CPM, DHRS13, ADCY7, ENDOD1, SELENOP, EN2, SYNE1, PBX1, FTH1, FAM131A, NAV1, SUN2, ZSCAN2, SH3BP1, TMEM63C, MAGED4, RAG1, KRT80, ZNF174, RNF223, CLN8, GHITM, ADAMTS18, FBXO27, TMTC1, IL36RN, STEAP1, BLACAT1, NABP1, TKFC, CCDC187, LIPT2, ELOA2, SEPTIN3, CHORDC1, C17orf58, GSDMB, KBTBD3, PYGL, SYNGR3, KHK, ACSBG1, TBC1D24, SLC27A1, SNX16, ITGA6, EFNA4, PDZD2, SPMIP4, IQUB, SLC75A1, SAMD14, KLHL21, FAM153A, SFN, PDE4A, DGKQ, ATP11A, MIXL1, EXPH5, BIRC3, FBXW10, FAAP20, FDXR, FBF1, ARHGEF6, PCDHB9, SPAG5, NLRP4, BMP8B, TEAD2, IL31RA, SLC9B2, ZFPM2, JMJD7-PLA2G4B, DGKB, NSUN7, SLC26A8, PRR18, PDLIM5, PTGFRN, MT1F, SNTB1, ANKRD16, ITPRIPL1, PSMC4, ZNF547, FLNC, PSTPIP2, TMPRSS11F, SLC39A10, SERPINB5, C1S, SLC34A2, PLEKHG5, MTNR1A, HPS3, LEPR, FGF4, TCEA3, OGFR, BPHL, TUBB2B, P3H4, PXDN, ALDH1L1, BTBD2, DNAAF3, FERMT2, PIK3AP1, DIRAS1, CNN1, SLC16A3, NAA80, GATA4, LPP, EDARADD, SLC33A2, WNK2, VWF, ANO5, DAPP1, TP53I11, FBXL16, NPIPB6, EPOR, TRIM14, GPD1L, SRXN1, C2orf15, MACROH2A2, P3H2, PRTG, SERPINA7, MST1, DUSP6, SIGMAR1, DEPTOR, MPZ, MEOX1, CCNA2, ADAM23, SPATA6, RAB15, ZSCAN16, CHIC2, MAGEE1, ADGRF1, NR1H4, GLB1L2, ZCCHC12, SORBS3, GVQW3, DNAJB1, NECTIN1, FKBP10, TM7SF2, CLIC6, DFFB, CD44, TMEM217, TXNL1, LPAR3, LRRTM4, COLGALT2, ATP6V0A1, CTNND2, NOCT, RAB39A, FKBP1B, PCDHGC3, RAB11FIP4, EHHADH, PLEKHG4B, NME4, CASP4, ZSCAN31, NREP, UNG, HTR1D, RAC3, EFHD1, PDGFRL, LRRC17, PRXL2A, AKAP7, METRN, CCNF, BHLHE40, SQSTM1, TMEM94, FRS3, RASD1, TSTD1, PARP10, IGHMBP2, ERRFI1, VSNL1, E2F6, TMSB15A, CEP19, CCDC28B, EVA1B, NINJ2, PLB1, AKAP1, IKZF4, DUSP5, ITGA4, CDH3, GDAP2, GRAMD1A, SLC44A3, SLC22A31, TMEM223, NCALD, ETV3, ELN, H1-10, SLC16A10, CAPS, ZNF222, PPFIA4, PTPN6, STAC2, SLC20A1, GAS2L3, TRAF1, TRIM7, TBC1D4, SIM2, GPC3, C16orf46, CD163L1, TCIRG1, RHOU, MAGEA1, SCO2, TLE5, CPNE7, CENPA, MKI67, GALNT6, UNC5B, LRTOMT, ACBD4, EDIL3, HKDC1, TGM2, MEGF8, TCP11L2, ABCG4, NSMF, SLFN5, GPR20, PPP1R35, UPP1, USP17L25, TPK1, ACVR2B, CFHR3, KCNJ12, F2RL2, SLC16A13, USH1C, ACTG2, CTTNBP2, CAPG, SNX33, CHST9, PIK3C3, NSG1, MOXD1, TSPOAP1, S100A1, ZNF70, PSMC2, UHRF1, RNF144A, MAP6, GALNT12, TBC1D15, OBSL1, RORC, MEX3A, UBL3, OSCP1, HMOX1, STAT5A, B4GAT1, DCTN4, ADAMTS15, EPM2AIP1, H2AC18, NUDT6, FRG2, ZNF467, TEX15, SPAG9, UNC93B1, SLC7A2, CYP4F3, MAP1LC3B, SALL4, ACTN2, KDM4D, PSMD12, HOXD13, MFHAS1, BATF3, NPEPL1, VWA7, PLK5, PBXIP1, PPM1F, TRADD, PCDH8, TMEM132B, F12, CARF, CTSD, ANGPTL4, GABARAPL1, CENPU, DCLK3, COLGALT1, SLC66A3, ZC3H6, GAREM2, KIF15, SIX2, IFI27, SRSF12, TMEM150C, BEND4, RAB26, ANGEL1, RCOR2, A4GALT, SPRY2, DOK4, DNAJB9, ZNF74, GBP5, ESYT3, VPS37D, MED10, SPTBN5, NXF2, CRMP1, LGR4, PHLDB2, GDF10, PHTF1, POMC, KDF1, HMGA2, TMEM208, DDX60L, GSDME, CCDC88C, SAMD5, NAPRT, MUC6, SLFN11, TAMALIN, CEP68, PTGR3, CUZD1, ODAD2, TNXB, GOLGA6C, C22orf23, PKN1, HSPA1B, SLC6A8, NDNF, DDR2, CDCA7, RNF150, IL20RA, REPS2, EFNA3, GNG4, RGS14, GLIPR1, FAT2, GM2A, CTSH, SPATC1L, CCN2, LRRCC1, FAM241B, FZD5, FAF2, SSX1, POFUT4, KREMEN1, STRADB, TM2D2, TRIM54, CRYL1, E2F5, GLDC, STYK1, PCDHB8, C2CD4C, FBXO4, JUNB, PLCXD1, CTH, SLC15A1, TGM5, MACROD1, DNAJA1, ZNF705D, TMT1A, ITK, COL11A1, BEST1, LGSN, IFIT1, GLS2, CCN1, SLC35F1, FZD7, NDE1, LGI2, MGAT4A, C2orf72, PPARA, BNIP3, TVP23A, MT2A, USP17L15, ESPL1, JAK3, ZC3H11D, P3H3, ZSCAN5B, ATF3, SV2A, AR, EMX2, SMIM10L2B, TFPI2, SLC4A3, TWIST2, SRRM3, HPN, EPHB3, ABHD4, GPR157, ZNF69, CSRNP3, PCCA, TMEM217B, SYNGAP1, MRI1, THSD7A, VMP1, RNASET2, CRY2, SIGLEC15, AKR1C3, KIAA0513, RBM48, MAP3K14, IFITM10, GP1BA, EGR4, RUMY1, STK32B, KLF12, HTR2C, HTR2B, ZNF629, CSTA, REEP6, RNF175, CHST2, TMTC4, ANO8, TPM1, ZNF396, MAP4K2, PGGHG, GBP2, SMARCA1, DUSP9, PIGQ, RFFL, VANGL2, COMTD1, ELAC1, MSRB2, KCNK6, UGT8, ELL3, ISYNA1, CCL26, OLIG2, GPR161, DBP, PPP1R1B, WIPF1, CFD, CLYBL, EVL, PAQR5, SBDS, FBXO36, NEK3, TPSD1, HACL2, CEACAM20, DCHS1, ZFC3H1, EMID1, TMT1B, PCDHB6, SDE2, CA9, SLC6A19, FAM110A, HSP90AA1, ERICH5, MLYCD, UBXN8, MEGF6, H3C10, COL21A1, PTTG1, RASA4B, ETV4, RBPMS2, UNC119, RPUSD3, CLDN23, COL4A2, FYB2, RUMY4, ZSWIM6, PHLDA3, NPAS4, RAB3A, HOXD11, CASKIN1, FAM47E, MAGEA2, TMEM132A, PAM, ACSL4, FBXL4, P3R3URF-PIK3R3, HSD17B14, ARPIN, TXNRD3, VAX2, RGS2, NME3, CAV1, ZNF627, DNASE1L1, PCDHGC4, TET1, SEMA4G, SIRT3, PCOLCE, SLC25A44, UBC, ACADS, MYL9, PDLIM4, MPP2, SLC10A7, ZNF580, SLC51A, PPM1J, ICAM5, INSM1, GLMP, UACA, KCNE3, SLC23A2, SCUBE3, TMEM40, PCDHB11, MMP14, MMP11, RHOBTB1, MEIS1, DDIAS, C1QTNF3, ST6GALNAC6, MAP2K6, CELSR2, MR1, TNFRSF25, IL18, FGF19, ADGRE5, BOC, PEAR1, MAPK4, LHX6, SLC8A2, AMOTL1, CYP4F2, EDA, OBSCN, SCEL, PALM3, IL17RE, DYNC1I1, KBTBD8, SCD, CR2, PLK1, ADAMTS19

Column: 12885_2026_16824_MOESM2_ESM.xlsx-Table_S3_KLE-ctr-vs-KLE-cu_fil-Table_S3_DEGs_between_control_and_CuCl2-treated_groups_in_KLE_cells
Genes (616): MB21D2, GPM6A, AREG, CALML4, ATG9B, TFPI2, RASSF4, FGF19, SLC34A2, THBS1, TNFSF15, FHL2, SLC47A1, IL13RA2, LETM2, RAB11FIP4, EFNB3, MT1G, TNFSF9, MXD3, C5, PLCD1, LRP1, MAP1A, MEX3A, CA12, DGKG, GJB3, AXIN2, RET, MOXD1, EDARADD, TBC1D16, DLGAP1, WFDC2, FBXW10B, ZNF880, IL18, SERPINB5, TMT1A, GCNT3, GGT6, PIF1, BCHE, LMOD1, ADAMTS19, ABCC6, ADGRA2, HBEGF, GPX1, CCL28, CRLF1, JAK3, CASP4, SPARC, RASD1, VCX3B, SDCBP2, TNFRSF19, EPHB6, NLRP10, ZNF135, PAQR9, GPR50, USP17L7, SEMA4G, GSTA4, DYNC1I1, AGR2, ELOVL2, EBF4, PDK4, GREB1, SEMA3F, TRPV3, EVA1A, TMPRSS2, FAM153A, CDC42EP5, RFPL4A, DIPK1B, RGPD1, NFE2, BTN3A1, ACTN2, PCDHB11, DOC2B, VSNL1, NEFM, RNF122, DACH1, ZNF98, ARID5B, ARNT2, DNMT3A, KIAA0513, GDA, NR2F1, NXPH4, OVOL1, PLCH2, SRXN1, NOXA1, TMEFF1, NEFH, HTRA3, EMX2, RNF128, ELAPOR1, NPTXR, CCDC146, ADH1B, MACROH2A2, ARC, PDLIM1, SUSD2, HOXD13, HS3ST1, ADAMTS15, GYG2, ATP2A3, SHISA3, CP, C4orf54, TAMALIN, GEM, RASL10B, SERPINE1, SPHK1, EOMES, TLR5, SOX4, PDLIM2, DAPP1, ACSM3, DNAJB1, HRG, AFF2, CHD9NB, ALS2CL, CYSRT1, SORBS2, CGREF1, ITIH5, PLEKHH1, NREP, ZNF730, INSYN1, SULF2, SEMA3G, TNS2, SOBP, KIAA0319, TEX13C, TTPA, DUSP4, SBK1, PDE4D, GARIN5B, L1CAM, PRSS2, ADAMTS1, GXYLT2, ANKRD34B, ZSCAN31, LOC728743, IL36RN, PDZK1, TBR1, SELENOP, ZNF362, PCDHGA5, B4GALNT1, ENTPD3, NLRP1, NPR1, MT1F, OSBPL5, BNC1, ALPP, LRRC15, ARL14, HS6ST1, SEMA3C, PIK3IP1, HES6, STXBP6, FLVCR2, SLC6A20, FGD6, RARB, LGR5, ICOSLG, CHRDL1, PBX1, GOLGA8O, SMAD6, ANKRD45, SPRY1, A2M, FBN2, MMP13, HSPA6, NDUFC2-KCTD14, TRPV4, CASTOR1, F2RL2, CPXM1, RECK, SLC16A9, SUSD3, MAFF, THSD7A, SH2D5, SFN, EDNRA, GAS2L3, PI15, KLF15, TNFRSF11A, GNG2, TESC, LINGO1, PALM, CXCL8, ALDH3B2, MARCHF4, CAND2, CNTN5, ETV1, AFP, MYH11, TNFSF10, MCF2, AMBP, VGLL1, HSPA1B, ZNF727, CLEC3B, ZNF253, PSRC1, AKR1B10, ZFAND2A, LRRC75B, SNED1, TENT5B, DGKB, MAB21L4, CYP4F3, LEMD1, FAT2, FBXO43, TGIF2, NTNG1, MTNR1A, ZNF423, ADGRB1, PTTG1, IL17RD, CES3, FOS, AOX1, ACSL5, EFHC2, ISM2, SMIM10L2B, IKZF3, ST8SIA1, BDH2, SMOC2, KCNT2, CASQ1, FAM219A, SH2B2, ALDH1L1, FADS2, ZNF728, SQSTM1, HS6ST3, OR56A3, NRIP3, TRIL, ANGPTL2, PARP10, SOSTDC1, SLC40A1, DUSP2, CXXC4, ST6GAL1, SLC16A10, IL11, RGS4, TRIM16, LRRC3, RIPPLY3, C15orf62, PLXNA4, DZIP1, PAQR8, GABRP, IFITM10, ACTA1, VASH2, ZNF610, COL26A1, ABLIM1, SLC16A14, IL7R, HUNK, TJP3, PBXIP1, SLC27A1, MLLT11, SPRY2, MPZ, CROCC2, FOSL1, RGS20, PCDHGC4, COL9A3, ASB13, CRISPLD1, LEF1, SALL2, CXCL12, VGF, TIPE1, EPHB3, SPNS2, GCLM, RAPGEF4, MARCKSL1, PCDHB5, GNA15, RTN2, GLIPR1, NRG1, TMTC1, FGF1, KCNE3, CENPF, PLEKHG1, BLACAT1, PCDHB15, BTN3A2, PDE8B, CSRNP3, LYPD6B, SERPING1, FKBP7, NME4, TMEM40, APCDD1, NAP1L2, IL20RA, ASAP3, KRT34, ANKRD1, CAV1, COL4A1, ABTB3, COLGALT2, FUT2, PLEKHG4B, GADD45B, ESRRB, HBA2, TRHDE, ARHGEF25, GJB2, CYP4F11, VCX3A, NIPSNAP3B, ELN, EGR2, ATP1A4, PTPRS, CDH6, DOK6, PCDHA12, ZNF493, CTHRC1, FAM241B, DEPTOR, TPTEP2-CSNK1E, DLG3, SDC2, SEMA3D, MMP10, KCNN3, RNASE1, USP17L2, PALD1, FOSB, NR4A3, DLL1, ACP3, WNT7B, GPRIN3, MDK, KRT23, EID3, ATP8A1, BEND5, MAP2K6, RFLNB, MT1X, RNF223, KCNJ5, SOX18, CD302, TTYH2, PRSS22, DKK1, PCYT1B, PZP, ENTREP2, NPAS3, GADD45G, ALDH3A1, CAPN6, SMR3B, HMOX1, NKD1, SLCO2B1, CFAP45, MUC5B, ABCC2, STRA6, FBLN7, STAC2, SH3PXD2B, COL8A2, ADAMTS7, DIXDC1, METRNL, DCHS1, ATP6V0A4, DISC1, PRR15L, BEST1, SPTBN5, IGFBP3, LDHD, HRH1, KLF9, STC1, KCNMB4, SYN3, LRCH2, RRAD, FAM171A2, DSC3, PRLR, SLC24A3, ENAM, SYT13, SYBU, TAGLN, SLCO1B3, TCEA3, GPRC5B, DNALI1, CLCF1, SOX5, A2ML1, OSGIN1, PCDH18, SLC43A1, PAPLN, CFAP91, TET1, SDK1, PCOLCE, TXNRD1, IGFN1, ZNF737, TUBA8, TLR6, ADAM33, MRC2, IGFBP5, LPAR3, RHOBTB1, UCHL1, TMEM132A, ANG, CRYAB, GPR75, ZBTB20, KRT17, DBP, TXK, RNASE4, CPA4, CERS1, WNT3A, S100A1, SSX1, CEMIP, SNAP25, KRT80, SPANXB1, TEX19, FLRT3, MT2A, CERS4, TTLL7, MAOB, SEMA7A, IL33R, IGF2, C1orf116, GRIP1, AXL, INPP5J, SLITRK5, CALCRL, TMPO, MLC1, CX3CL1, TMEM150C, P3H2, CXCR4, EFHD1, MUC6, LRRC32, NEURL1B, TGM4, TCF7L1, C6orf15, ETS1, CTTNBP2, TRIM54, EN2, CCL26, MMP1, NCKAP5, MSI1, BCAN, LY6K, TTC28, PCDHB6, ZNF704, GOLGA8T, KIFC3, FLNC, ROR2, FRG2, ERVV-2, HSPH1, FOLR1, TP53I11, GNG4, DNAJC22, DUSP6, OSR2, SYNE1, MYH15, HAP1, MAP1B, SDK2, CALB1, SNX16, ADGRF4, PPP1R1B, PIK3C2B, ANGPTL1, C1QTNF3, PRIMA1, AKR1C3, CD36, NCF2, MFAP2, MMP14, PRSS1, DMBT1, ACSBG1, CHGA, ZNF850, HSPA1A, KCNAB2, PIMREG, F2R, FGFR3, TMC8, PI3, TM4SF19, CHST3, MATN2, TGM7, UBXN10, LIX1, P3R3URF-PIK3R3, GPAT3, PIK3R3, TMT1B, RBBP8NL, FAM25A, RNF157, CLU, LY75, NCALD, RGCC, CD274, RD3, NPTX2, RNF150, PLCB1, PHEX, AKAP5, UNKL, SLC6A19, ADCY1, SEC14L5, ABCA13

Column: 12885_2026_16824_MOESM2_ESM.xlsx-Table_S3_KLE-ctr-vs-KLE-cu_fil-Unnamed_18
Genes (616): LRRC75B, IL17RD, ESRRB, SHISA3, TXNRD1, METRNL, PRIMA1, SERPINB5, TLR5, ERVV-2, SPHK1, ZNF98, LRRC3, MEX3A, TNFSF15, KRT80, NCALD, SDCBP2, SLC34A2, MOXD1, PIK3IP1, VCX3B, RARB, CNTN5, ALDH3A1, PRSS1, RNASE4, STRA6, FHL2, OVOL1, GARIN5B, DUSP4, TESC, SLC6A20, SBK1, DLL1, TEX19, HES6, ZNF704, ANG, ELAPOR1, PCDHB6, GNA15, GRIP1, CP, FAM219A, SALL2, KLF15, TNFRSF11A, GJB3, RGS4, SMAD6, MACROH2A2, PPP1R1B, PLCD1, PTTG1, TMEM40, EID3, VGLL1, KCNAB2, HTRA3, BNC1, PHEX, SEMA3G, FOS, SLC16A9, CHGA, TRIM16, TUBA8, TMT1B, TET1, C6orf15, KCNMB4, SLCO1B3, DKK1, MATN2, SEC16B, SERPINE1, MB21D2, ELOVL2, ALS2CL, EVA1A, PZP, TTC28, RFLNB, GADD45B, SH2D5, TJP3, GXYLT2, SYN3, DGKB, ACSL5, COL4A1, MFAP2, SNAP25, SOBP, C1orf116, SLC47A1, ZNF362, IGF2, MT1X, GPX1, NTNG1, LEMD1, ARC, COL9A3, TRIL, RGCC, P3R3URF-PIK3R3, TXK, EN2, RNF157, RAPGEF4, CASTOR1, SOX4, CHST3, MMP10, SLC16A14, CASP4, MTNR1A, NRG1, MMP13, GABRP, LINGO1, VSNL1, RECK, SQSTM1, SOSTDC1, DISC1, ADAM33, FGF19, INPP5J, PDE4D, PAPLN, HSPA1B, DLG3, KIAA0513, BTN3A2, ARL14, TMPO, KRT17, ENTREP2, LMOD1, BDH2, SPNS2, SEMA3C, FRG2, FLNC, MUC6, MT1F, LPAR3, TMEM150C, MPZ, HMOX1, ZBTB20, SEMA3D, HRG, DNAJB1, LIX1, LETM2, SUSD2, CPXM1, MUC5B, CERS1, BEND5, ALPP, IL18, FAM153A, DAPP1, DNAJC22, KRT23, PCYT1B, HOXD13, AMBP, MMP14, AFF2, HAP1, CASQ1, SRXN1, ADCY1, SNX16, TBC1D16, IL11, CYSRT1, PAQR9, LRP1, TLR6, MLC1, ABCC2, CEMIP, CTTNBP2, KCNE3, MCF2, KCNT2, NCF2, EMX2, GPRIN3, HBA2, SPRY1, BCHE, SLC40A1, ABCA13, CLEC3B, ADGRB1, CRLF1, PTPRS, FLRT3, TCF7L1, SOX18, SDC2, CXXC4, NPTX2, MSI1, FBLN7, SYBU, CERS4, IL7R, SLC16A10, SSX1, ZNF253, CLCF1, PCDH18, CA12, USP17L7, SLC43A1, SFN, ATP8A1, BCAN, GOLGA8O, LY75, NOXA1, ANKRD45, CSRNP3, UBXN10, GEM, GPR50, LDHD, C15orf62, SDK1, THBS1, PDZK1, LRCH2, CALML4, ZNF423, WFDC2, SEMA7A, SELENOP, PDK4, MARCHF4, NDUFC2-KCTD14, EPHB6, INSYN1, PLXNA4, DOK6, DCHS1, GYG2, B4GALNT1, SLITRK5, CDH6, KLF9, CTHRC1, PBXIP1, ENTPD3, TRHDE, SULF2, VGF, HRH1, A2M, NEURL1B, ANKRD1, TAGLN, SYNE1, GREB1, STXBP6, MLLT11, EBF4, STC1, CYP4F3, FAM171A2, WNT3A, NR4A3, CGREF1, PCDHB5, MXD3, GNG2, MAP2K6, ARID5B, KCNN3, SPRY2, CXCL12, WNT7B, AKAP5, HBEGF, TNFRSF19, TNFSF9, MAP1A, FAT2, HS6ST1, HS6ST3, TGIF2, TIPE1, ARHGEF25, NEFH, MRC2, RD3, NXPH4, MAP1B, KRT34, ANGPTL2, EOMES, ACSM3, ZNF737, SEMA3F, IL20RA, TAMALIN, TTPA, ROR2, PALD1, ADAMTS19, DNMT3A, ZNF728, PIMREG, ABTB3, ICOSLG, CALB1, DSC3, MDK, PLEKHG1, TP53I11, S100A1, PCDHGA5, RNF223, NCKAP5, PSRC1, SLC6A19, ELN, DOC2B, CD302, SPANXB1, FKBP7, NPTXR, MAB21L4, ADAMTS7, CAND2, NME4, NRIP3, MARCKSL1, ST8SIA1, RGS20, PIF1, IL33R, CYP4F11, KIFC3, CDC42EP5, COL26A1, FGFR3, NKD1, CES3, ACP3, C1QTNF3, GOLGA8T, CRYAB, TMT1A, NFE2, RIPPLY3, SLCO2B1, ZNF727, ATP6V0A4, EFHD1, MT2A, GPAT3, LRRC32, LGR5, MAFF, FGD6, TRPV4, P3H2, ABCC6, KCNJ5, RRAD, GGT6, ASAP3, BLACAT1, APCDD1, TGM4, FADS2, DMBT1, FOSL1, CXCR4, RNF150, PIK3C2B, IGFN1, IGFBP3, LEF1, FOLR1, PCOLCE, RTN2, TM4SF19, TMEFF1, RNF128, SMIM10L2B, ASB13, FBXO43, ETV1, IL36RN, F2RL2, TNFSF10, SOX5, ADAMTS15, CAV1, ANKRD34B, HSPA6, IGFBP5, ZNF850, RASL10B, SLC24A3, PLCB1, DLGAP1, SUSD3, NLRP10, HSPH1, HSPA1A, GPRC5B, SNED1, GNG4, RNASE1, GCNT3, PIK3R3, PBX1, PI15, TTLL7, ZNF135, SPTBN5, EDNRA, PRLR, TMTC1, EGR2, HUNK, L1CAM, EPHB3, ATP1A4, ADAMTS1, CENPF, GSTA4, C4orf54, NAP1L2, FGF1, OSR2, SYT13, AXIN2, TCEA3, ENAM, USP17L2, PI3, ZFAND2A, ZNF493, DEPTOR, MAOB, LYPD6B, DUSP2, ZNF880, ZSCAN31, RBBP8NL, NR2F1, ABLIM1, FUT2, ZNF610, TBR1, TFPI2, JAK3, CCL28, KIAA0319, TGM7, AKR1C3, FBN2, GDA, RFPL4A, AXL, GJB2, MT1G, IFITM10, CD36, GLIPR1, PCDHA12, DYNC1I1, PCDHGC4, DGKG, ATP2A3, TMC8, BTN3A1, RNF122, VASH2, THSD7A, C5, STAC2, TTYH2, GPR75, IL13RA2, SEC14L5, ADH1B, ANGPTL1, AGR2, PALM, PRR15L, TEX13C, TMPRSS2, DIPK1B, ALDH1L1, EFHC2, ZNF730, TRPV3, F2R, NEFM, DNALI1, COLGALT2, DBP, SDK2, ALDH3B2, UNKL, CROCC2, ACTA1, ADGRA2, PLEKHH1, RASD1, UCHL1, TENT5B, VCX3A, SLC27A1, ADGRF4, LRRC15, RET, PRSS22, HS3ST1, FLVCR2, ACTN2, SPARC, PLCH2, CD274, CFAP91, TRIM54, AKR1B10, DZIP1, ITIH5, PLEKHG4B, FAM241B, SORBS2, SH3PXD2B, EFNB3, CLU, FBXW10B, CHD9NB, NPAS3, RASSF4, ETS1, LY6K, AREG, NREP, CX3CL1, TNS2, SEMA4G, PDE8B, ARNT2, SERPING1, GADD45G, AFP, SH2B2, CAPN6, A2ML1, ATG9B, RAB11FIP4, RHOBTB1, SMOC2, PCDHB15, FOSB, CPA4, TPTEP2-CSNK1E, GPM6A, NIPSNAP3B, MYH11, OR56A3, GCLM, DACH1, PARP10, CCDC146, COL8A2, TMEM132A, ACSBG1, PRSS2, SMR3B, GAS2L3, FAM25A, CALCRL, CFAP45, IKZF3, PCDHB11, NLRP1, NPR1, DUSP6, BEST1, MMP1, DIXDC1, OSBPL5, OSGIN1, CCL26, CRISPLD1, CXCL8, PDLIM2, ST6GAL1, PAQR8, RGPD1, EDARADD, MYH15, PDLIM1, ISM2, CHRDL1, AOX1
